Paper: PMC4481391
Gene lists read by software from the paper's tables and supplementary files (Rummagene). Names were converted to human gene symbols, whatever the organism studied; row order is not kept.

Column: 10.1177_1947603515581680.nxml--Gene
Caption: Linear correlations with **5**  Multiple Linear Regression: Significances.aLubricinMMP-3MMP-13ADAMTS-4ADAMTS-5TIMP-1TIMP-3
Genes (5): ADAMTS5, MMP13, MMP3, TIMP1, TIMP3
